Paper: PMC11003151
Source: Rummagene, which extracts columns of genes from supplementary tables. Genes are given as human symbols even where the study used another organism, and not in the table's order.

Column: 12711_2024_897_MOESM18_ESM.xlsx-Fat-TF
Genes (57): ASCL2 CDX4 CREB5 CUX2 EBF1 EBF2 EHF ELK4 EN1 ESRRB ETV4 FLI1 FOXA1 FOXA3 FOXD3 FOXO1 FOXP1 GATA2 GATA3 GLI3 GLIS3 GRHL2 GSC HOXA10 HOXA11 HOXD10 HOXD13 IRF4 KLF14 KLF4 KLF6 LHX3 MAZ MYB NEUROG2 NFIL3 NPAS2 NR5A2 PAX5 PHOX2A PRDM1 RARA RFX2 RFX5 RUNX2 SCRT1 SIX1 SOX3 SOX9 STAT6 TBX5 TBX6 TCF12 TCF4 TEAD3 TGIF2 THRB

Column: 12711_2024_897_MOESM18_ESM.xlsx-Musle-TF
Genes (45): ATF3 BCL6 BHLHE40 E2F4 E2F6 EBF1 ESRRB FLI1 FOSL2 FOXD3 FOXL2 GABPA GATA2 GATA3 HIC1 HOXA10 HOXA11 HOXA13 HOXC9 HOXD10 KLF9 MAFA MEF2C MEF2D MITF MYOD1 MYOG NPAS2 PHOX2B PITX1 RUNX1 SIX2 SMAD3 SMAD4 SOX10 SOX6 STAT1 TBX21 TBX6 TEAD1 TEAD4 ZBTB12 ZBTB18 ZEB1 ZIC2

Column: 12711_2024_897_MOESM21_ESM.xlsx-Sheet1-TF
Genes (32): ASCL2 CDX4 EBF1 EBF2 EN1 ESRRB ETV4 FOXA3 FOXD3 FOXO1 FOXP1 GLIS3 GRHL2 HOXA11 HOXD10 HOXD13 KLF6 LHX3 MAZ NEUROG2 NPAS2 PHOX2A PRDM1 RARA RFX5 RUNX2 SCRT1 SIX1 STAT6 TBX5 TCF12 THRB
